Paper: PMC10286457
Source: Rummagene, which extracts columns of genes from supplementary tables. Genes are given as human symbols even where the study used another organism, and not in the table's order.

Column: 13075_2023_3092_MOESM2_ESM.docx-1-Flow_cytometry_reactivity
Caption: were collected in heparinized tubes in the first, second, and third trimesters (Supplementary Table **1**)  Additional file 2: Supplementary Table 1. Numbers of collected blood samples. Supplementary Table 2. Antibodies used for flow cytometry
Genes (5): CD14, FUT4, MME, PTPRC, SELL
